Paper: PMC12265856
Source: Rummagene, which extracts columns of genes from supplementary tables. Genes are given as human symbols even where the study used another organism, and not in the table's order.

Column: FEBS-292-3676.nxml-Table_3-Human
Genes (16): IMPDH2, SLC2A1, PGD, ATIC, PRPS1, PKM, HPRT1, PFKM, PAICS, IMPDH1, LDHA, GMPS, MYC, PRPS2, G6PD, HK2
